Source: Rummagene, which extracts columns of genes from supplementary tables. Genes are given as human symbols even where the study used another organism, and not in the table's order.

Genes (11): CCL11 CCL17 CCL18 CCL2 CCL3 CCL4 CCL5 CXCL10 CXCL12 CXCL5 CXCL8
Column: toxins-05-00336.nxml--Chemokine
Caption: of many chemokines have not been investigated, but the available results are summarized in **Table 2**  Serum chemokine levels in human AMLCCL2Expression in patient subsets: Fredly et al . [39] described decreased expression for elderly patients with CD14+ AML cells, whereas Kornblau et al . [40] described lower levels in younger patients with low-risk cytogenetic abnormalities.CCL3CCL4CCL5CCL11CCL17CCL18CXCL5CXCL8Acute phase reactions: Increased levels are detected during febrile neutropenia and especially in septicemia or septic shock [48,49,50].CXCL10CXCL12

Genes (24): CCL1 CCL13 CCL14 CCL16 CCL17 CCL19 CCL2 CCL20 CCL21 CCL23 CCL24 CCL25 CCL28 CCL5 CCL7 CCL8 CXCL10 CXCL11 CXCL13 CXCL14 CXCL16 CXCL5 CXCL9 PF4
Column: toxins-05-00336.nxml--Original_name

Paper: PMC3640539
